Paper: PMC4395385
Source: Rummagene, which extracts columns of genes from supplementary tables. Genes are given as human symbols even where the study used another organism, and not in the table's order.

Column: pgen.1005122.s002.docx-0-Gene
Caption: using the PRIMER3 software loaded with server settings for qPCR (Untergasser et al., 2012) (**S2 Table**)  Primers for q-RT-PCR.(DOCX)  Click here for additional data file
Genes (7): SERPINB2, B2M, SERPINB11, ACTB, UBB, SERPINB8, SERPINB10
